Paper: PMC2809131
Source: Rummagene, which extracts columns of genes from supplementary tables. Genes are given as human symbols even where the study used another organism, and not in the table's order.

Column: v1.xml-Table_1-Symbol
Genes (17): CA4 CD46 CHID1 CTNNAL1 CXCL12 DSTN ITM2B LAMP2 MT-ND4 RACK1 SCAMP1 SCP2 SLC38A5 SPARC SVIL UCP2 WASF2

Column: v1.xml-Table_2-Gene
Genes (21): ARHGAP21 CD46 CHID1 CTNNAL1 CXCL12 DSTN ITM2B LAMP2 LMNA MT-ND4 OCIAD1 PECAM1 RAB11FIP5 RACK1 RPL10 RPLP1 SCAMP1 SCP2 SPARC SVIL UCP2
